Gene lists read by software from the paper's tables and supplementary files (Rummagene). Names were converted to human gene symbols, whatever the organism studied; row order is not kept.

Genes (22): C6, NDUFA2, USE1, F9, C3, BAG6, PRB3, CD80, C4A, F8, C9, F7, C2, C5, ELSPBP1, HMX1, ACKR2, RLN2, PLEKHM1, WHR1, CLIC1, ATP5PF
Column: peerj-08-10392-s003.xlsx-cell_assay_initial_screen_hits-S_aureus_MRSA_Hit_8_2_47_574
Caption: Raw data show candidate fungal extracts against bacterial proliferation  Click here for additional data file

Paper: PMC7703384
